Source: Rummagene, which extracts columns of genes from supplementary tables. Genes are given as human symbols even where the study used another organism, and not in the table's order.

Genes (10): GLIS2, XK, SETD2, DOCK4, DHTKD1, SIRT5, MAPK9, QRICH2, CLNS1A, DDX21
Column: ijms-24-10025.pdf-2-host_gene

Genes (10): PICALM, ZNF362, MTCL1, CCT2, PAPSS1, SLC8A1, PTPN12, SLC37A3, FNDC3B, CLNS1A
Column: ijms-24-10025.pdf-3-host_gene

Paper: PMC10298487
